Paper: PMC6563336
Gene lists read by software from the paper's tables and supplementary files (Rummagene). Names were converted to human gene symbols, whatever the organism studied; row order is not kept.

Column: mmc2.docx-1-Gene; mmc2.docx-2-Gene
Caption: Supplementary tables
Genes (37): ACMSD AURKB COLGALT2 COPS8 CWC22 EEF1E1 EIF4A1 EIF4A3 ERLIN1 FXN GPS1 GTF3A HDAC2 INPP5D LOXL3 MDH1B PAFAH1B1 PFAS POLR2A PRPF8 PSMB1 PSMB3 PSMB6 PSMD1 PSMD11 PSMD3 SF3B1 SLC39A12 SNRPC SRRM1 TCP1 TOP2A TUBGCP3 U2AF1 ZNF207 ZNF624 ZZEF1
